Gene lists read by software from the paper's tables and supplementary files (Rummagene). Names were converted to human gene symbols, whatever the organism studied; row order is not kept.

Genes (46): AGR2 ARHGAP8 AURKA C4A CD24 CDC20 CDH1 CLDN3 COL10A1 COL11A1 COMP CRABP2 CXADR DSP EPCAM ERBB3 EZH2 FOXA1 FXYD3 GINS1 GPRC5A IGSF3 IRF6 KRT18 KRT19 KRT7 KRT8 MMP1 MMP11 MUC1 MYB NEBL PAFAH1B3 PCLAF PROM2 PRSS8 RASEF RRM2 S100P SCNN1A SDC1 SERPINA3 TACSTD2 TFAP2A TOP2A TPD52
Column: SYB2-19-e70015.nxml-TABLE_3-Symbol

Genes (41): ACACB ACSL1 ACVR1C ADIRF ALDH2 ALDOC ANK2 ANXA1 APOD ATP1A2 C14orf180 CAV1 CAV2 CCDC69 CD300LG EFEMP1 F13A1 FABP5 FAM13A FHL1 FOSB GPX3 IGFBP6 ITGB1BP1 ITIH5 LPL LRRN4CL MATN2 MDFIC MMD MME MRAP PPP2R1B PRKAR2B PYGL RHOBTB3 SCD TF THRSP TMEM37 XG
Column: SYB2-19-e70015.nxml-TABLE_4-Symbol

Paper: PMC12140660
